Source: Rummagene, which extracts columns of genes from supplementary tables. Genes are given as human symbols even where the study used another organism, and not in the table's order.

Genes (28): GRIA4, H3C15, MYH9, FLNA, TUBB, TUBA1B, TRIM21, HSPA8, HSPA6, H1-2, ACTB, GAPDH, RPS18, PKM, FCGR2A, H4C1, PPBP, MIF, STOM, TLN1, ACTG1, RPS12, ATP5F1A, TUBB4B, KRT2, SYNE2, HSPA5, THBS1
Column: BLOODA_ADV-2023-010080-mmc1.pdf-5-Master

Genes (26): THBS1, H4C1, TLN1, KRT2, SYNE2, HSPA5, RPS12, STOM, TUBB, TUBA1B, PKM, MIF, HSPA8, ACTB, GAPDH, PPBP, TUBB4B, RPS18, H1-2, ACTG1, TRIM21, GRIA4, FLNA, HSP90AB1, MYH9, ATP5F1A
Column: BLOODA_ADV-2023-010080-mmc1.pdf-5-Unnamed_0

Genes (41): HNRNPC, EIF5A, HEXB, BAG6, RAC2, NPM1, RACK1, HSPE1, RAN, GP1BB, ATP5F1B, RPL11, DSC1, PCBP1, PSAP, ITGB3, DTWD2, CFL1, RPL12, HNRNPD, EEF1G, UBA52, LDHB, EEF1D, HSPD1, ENO1, H1-5, ECH1, CCT8, HSP90B1, TMSB4X, PRDX1, ACTN4, PFN1, LMNA, KIF14, ACTN1, PDIA3, NUCLEOLIN, STAM2, RPSA
Column: BLOODA_ADV-2023-010080-mmc1.pdf-6-TPM4

Genes (40): HSPE1, ACTN1, GP1BB, HEXB, PFN1, RAN, DTWD2, RPL11, RPL12, CFL1, PRDX1, EEF1G, BAG6, ENO1, CCT8, LMNA, PCBP1, TMSB4X, STAM2, NUCLEOLIN, HSP90AA1, PSAP, H1-5, HNRNPD, DSC1, ECH1, NPM1, HSP90B1, HSPD1, ITGB3, ATP5F1B, HNRNPC, PDIA3, EEF1D, LDHB, ACTN4, KIF14, RPSA, RACK1, UBA52
Column: BLOODA_ADV-2023-010080-mmc1.pdf-6-TPM4_1

Genes (44): MYL6, DSG1, IDH2, LGALS9, RPL23A, TPI1, MTDH, RPS4X, CLIC1, SORBS2, CCT4, PGK1, ACTR2, RPL22, RAP1B, MYH10, RPS3, ITGA2B, TAGLN2, RPL27A, KATNAL2, S100A8, SERPINB1, TCP1, EIF4A1, ENO2, HSPA9, KPNB1, RPL7, DDX41, CCT3, RPL9, RAB11A, LYZ, ERH, ARPC4, CCDC74A, ALDOA, PCBP2, SLC25A5, PC, RPS19, RPL13, RPS8
Column: BLOODA_ADV-2023-010080-mmc1.pdf-152-HIST1H1E

Genes (39): LYZ, RPL22, PGK1, KATNAL2, ARPC4, RPL9, RPL7, CCT4, RPS4X, CCDC74A, MYL6, RPL27A, TPI1, SLC25A5, HSPA9, MTDH, S100A8, DDX41, MYH10, TCP1, LGALS9, KPNB1, RPL23A, TAGLN2, IDH2, SERPINB1, PC, ERH, ALDOA, ITGA2B, CCT3, RPS19, RPS3, SORBS2, DSG1, CLIC1, RPS8, RPL13, ACTR2
Column: BLOODA_ADV-2023-010080-mmc1.pdf-152-HIST1H1E_HIST1H1D

Genes (44): SRSF3, ATP5F1C, EEF2, DNAH6, TUBA4A, CAND1, PHGDH, ADRM1, MYH4, CTSB, YWHAG, SRSF1, HBB, SRP9, PF4, DHX9, FERMT3, RBMXL1, CCT7, SLC16A1, DSP, PLXDC2, NAP1L1, PPA1, VIM, ATP2C1, HNRNPM, VCL, RPS2, KLC1, RAB1B, HNRNPU, CCT2, CAPZB, SRSF7, SERBP1, BSG, AK2, ACP1, ETF1, HNRNPK, LDHA, RPS14, PA2G4
Column: BLOODA_ADV-2023-010080-mmc1.pdf-153-UQCRC2

Genes (43): SLC16A1, VCL, SRSF3, YWHAG, PA2G4, CCT7, ACP1, PPA1, ATP5F1C, SRSF7, FERMT3, ADRM1, CAPZB, SRP9, BSG, NAP1L1, RPS2, DSP, HNRNPU, CTSB, RPS14, PHGDH, VIM, ETF1, AK2, DNAH6, PLXDC2, LDHA, KLC1, SRSF1, HNRNPM, HNRNPK, CAND1, RBMXL1, CCT2, RAB1B, EEF2, ATP2C1, TUBA4A, SERBP1, DHX9, PF4, HBB
Column: BLOODA_ADV-2023-010080-mmc1.pdf-153-UQCRC2_1

Genes (44): GMPPA, SLC3A2, COPS5, SCAMP3, CROCC, CBS, GNAI2, ALG13, ATP5ME, HNRNPH3, FLNC, EEF1B2, USH2A, MPDU1, EPRS1, CEPT1, GALK1, SSR4, IVNS1ABP, TRIM28, COPB1, RBX1, SFXN4, SRRM1, VWF, PSMD3, PSMC1, CMTM6, PSMC2, ALDH18A1, RARS1, ATP5MG, LRPPRC, EXOC5, CMAS, RDH11, BAG2, HUWE1, RPS28, GRN, PIP, BUB3, IQGAP2, ACOT7
Column: BLOODA_ADV-2023-010080-mmc1.pdf-308-ASS1

Genes (43): CMTM6, BUB3, BAG2, ATP5MG, RBX1, EEF1B2, SRRM1, SSR4, COPS5, ALDH18A1, CEPT1, RPS28, RARS1, PSMD3, FLNC, COPB1, CROCC, ATP5ME, ALG13, RDH11, TRIM28, VWF, MPDU1, PIP, PSMC2, SFXN4, HUWE1, SLC3A2, IVNS1ABP, SCAMP3, ACOT7, USH2A, EPRS1, IQGAP2, LRPPRC, GMPPA, HNRNPH3, EXOC5, GALK1, CMAS, GRN, PSMC1, CBS
Column: BLOODA_ADV-2023-010080-mmc1.pdf-308-ASS1_1

Genes (42): S100A9, L2HGDH, RPL8, PSMC4, PDHA1, MCM7, RPN2, COXFA4, DNM1L, ATP1A1, PRPS1, APOB, COPS4, RBM14, HSD17B4, COMT, SPTLC1, G6PD, ATAD3A, RUVBL1, S100A7A, GMFG, RPS23, SLC25A3, SLC25A11, TUBB6, PSMD4, PDHB, CCT6A, CAD, ZYX, LSM5, PSMC6, SFXN1, CALR, TUBA8, GNB1, TTN, WDR77, HNRNPH1, PSMC3, TUBA1C
Column: BLOODA_ADV-2023-010080-mmc1.pdf-309-PCMT1

Genes (38): WDR77, ZYX, TUBA8, GMFG, TUBA1C, G6PD, RPS23, RBM14, DNM1L, RPN2, TUBB6, L2HGDH, PSMC3, RUVBL1, PDHB, PSMC6, PDHA1, LSM5, S100A9, CALR, COXFA4, MCM7, COMT, GNB1, TTN, COPS4, RPL8, SLC25A3, HNRNPH1, CAD, HSD17B4, SPTLC1, SFXN1, CCT6A, ATP1A1, SLC25A11, APOB, PSMC4
Column: BLOODA_ADV-2023-010080-mmc1.pdf-309-PCMT1_1

Genes (18): SFXN1, WDR77, COXFA4, LSM5, RPS23, PSMC6, L2HGDH, APOB, COPS4, CAD, SLC25A3, PSMC3, CALR, HSD17B4, SLC25A11, TUBA1C, GMFG, PSMC4
Column: BLOODA_ADV-2023-010080-mmc1.pdf-309-PCMT1_3

Genes (44): MACROH2A1, RPS5, SRM, COPG1, PRDX4, DARS1, TUFM, DIAPH1, CRBN, SLC25A13, SF3B3, ACADM, RPS6, RAB14, SLC25A6, MTHFD1, RPL29, PPM1A, VDAC2, PPP2CA, CLNS1A, ERP44, RPS15A, PRMT5, HCFC1, RPS27L, PSMD2, RPS13, RPS11, PCNA, SRRM2, FARSA, RPL23, VDAC3, CPT1A, ARF4, AIFM1, CCT5, PPM1F, NDUFA5, YWHAZ, ACAT1, PSMC5, HNRNPR
Column: BLOODA_ADV-2023-010080-mmc1.pdf-457-MCM4

Genes (42): DARS1, PSMD2, PPP2CA, RPS5, SLC25A13, DIAPH1, CLNS1A, RAB14, CRBN, PCNA, PSMC5, TUFM, RPS13, RPS11, ARF4, FARSA, MTHFD1, HCFC1, RPL23, RPS15A, VDAC3, COPG1, SRM, NDUFA5, PRMT5, VDAC2, ACADM, CPT1A, ACAT1, ERP44, SRRM2, CCT5, RPL29, SF3B3, AIFM1, YWHAZ, RPS6, HNRNPR, PRDX4, SLC25A6, MACROH2A1, PPM1F
Column: BLOODA_ADV-2023-010080-mmc1.pdf-457-MCM4_1

Genes (21): RPS6, RPL23, RPS13, SRRM2, CLNS1A, SF3B3, AIFM1, PPM1F, PSMD2, RPS11, DIAPH1, HNRNPR, YWHAZ, PCNA, ACAT1, COPG1, CCT5, PSMC5, SRM, MTHFD1, RPL29
Column: BLOODA_ADV-2023-010080-mmc1.pdf-457-MCM4_3

Genes (44): HSPA4, SLC1A5, ACTR3, SAR1A, RPN1, SNRPD3, CALM1, FASN, COX7A2, TBXAS1, PSMD11, GCDH, DDB1, PDIA6, IMPDH2, PSMA5, DDX17, NTPCR, STK26, ATP5PO, APRT, RPL30, RAB5C, IRS4, RPS16, EFTUD2, TMT1A, RNH1, PANK4, MPP1, TXN, EIF3D, RUVBL2, ATP2A3, PSMA2, SFPQ, RPS26, S100A4, IPO9, DDOST, B2M, CAPZA2, NSUN2, RPL14
Column: BLOODA_ADV-2023-010080-mmc1.pdf-611-ATP2A2

Genes (42): ACTR3, RPS26, NSUN2, DDX17, SLC1A5, CAPZA2, PSMA2, TXN, EIF3D, RUVBL2, SNRPD3, SFPQ, RPL30, S100A4, GCDH, APRT, DDOST, RPS16, ATP5PO, SAR1A, TMT1A, PANK4, RAB5C, MPP1, RPL14, NTPCR, RPN1, PDIA6, COX7A2, ATP2A3, B2M, IPO9, CALM1, EFTUD2, FASN, IMPDH2, PSMD11, IRS4, PSMA5, RNH1, DDB1, TBXAS1
Column: BLOODA_ADV-2023-010080-mmc1.pdf-611-ATP2A2_1

Genes (43): ETHE1, GLO1, STAT3, P4HB, RPLP2, MYL12A, LGALS1, RPLP1, HSPB1, PGAM1, ATP5PD, MSH6, MTHFD1L, RPS24, DYNC1H1, PTBP1, DNAJA2, RALY, EIF3M, RPS10, SNRPE, RPS20, HSPH1, RSU1, GCN1, PTMA, MCM6, NAP1L4, RPL18A, SYN3, F13A1, RPLP0, NUP155, ASNS, GMPPB, CAVIN2, RAB27B, DNAJA1, ATIC, RPS3A, PRKDC, HSPA1B, JUP
Column: BLOODA_ADV-2023-010080-mmc1.pdf-613-YBX1; BLOODA_ADV-2023-010080-mmc1.pdf-613-YBX1_1

Genes (17): NAP1L4, GMPPB, SNRPE, RPLP1, RALY, RAB27B, HSPB1, LGALS1, HSPH1, NUP155, RSU1, ASNS, MTHFD1L, DNAJA1, PGAM1, PTMA, F13A1
Column: BLOODA_ADV-2023-010080-mmc1.pdf-613-YBX1_YBX2_YBX3_1

Genes (44): PLEK, ATP6V1B2, UBE2N, SCYL1, ARPC1B, NDUFS1, LMNB1, COX5A, HLA-DRA, PIBF1, PTPN6, TRA2A, CAPZA1, PRDX3, SSB, CLU, GPI, STIP1, YWHAE, VDAC1, COPA, NPM3, APMAP, SURF4, TMED10, TMEM109, PRDX6, SHMT2, STRAP, PHB1, GFPT1, ZFP91, CAP1, NSF, MTHFD2, SELP, ARPC3, MCM3, RFC4, VCP, MCM5, HLA-A, PGD, HNRNPA0
Column: BLOODA_ADV-2023-010080-mmc1.pdf-767-PFKP

Genes (42): TMED10, RFC4, SELP, HLA-DRA, HNRNPA0, STIP1, PIBF1, TMEM109, PHB1, TRA2A, CAPZA1, ATP6V1B2, COX5A, PLEK, SSB, SURF4, ARPC3, SHMT2, CAP1, APMAP, NDUFS1, ZFP91, UBE2N, YWHAE, PGD, MTHFD2, PRDX6, VCP, NPM3, CLU, STRAP, SCYL1, GPI, VDAC1, PRDX3, PTPN6, LMNB1, MCM3, MCM5, COPA, ARPC1B, NSF
Column: BLOODA_ADV-2023-010080-mmc1.pdf-767-PFKP_1

Genes (44): CALML5, SNRPN, MMRN1, PDLIM1, PHB2, TALDO1, MFHAS1, DHX15, HNRNPA3, TXNL1, SEC23A, SERPINB6, TRA2B, HNRNPF, TUBA1A, PECAM1, MDH2, RPL31, ELAVL1, DEFA3, TMPO, SERPINB9, DSTN, PPIA, TUBB8, BIN2, PPP2R1A, DECR1, XPO1, UBA1, GSTP1, TIMM13, CUL4B, GPX1, PSMD14, EIF4A3, CTPS1, SRP14, BOLA2, PRKCQ, AARS1, PDIA4, ARHGDIB, CORO1A
Column: BLOODA_ADV-2023-010080-mmc1.pdf-768-PPT1

Genes (41): ARHGDIB, PDIA4, PPIA, TALDO1, MMRN1, TXNL1, CUL4B, DSTN, GPX1, TIMM13, TUBA1A, EIF4A3, BOLA2, XPO1, PDLIM1, DECR1, TUBB8, PECAM1, HNRNPA3, CALML5, TMPO, CORO1A, SERPINB6, SRP14, SEC23A, ELAVL1, BIN2, GSTP1, PPP2R1A, PSMD14, DHX15, MFHAS1, AARS1, RPL31, UBA1, TRA2B, HNRNPF, SERPINB9, PHB2, CTPS1, MDH2
Column: BLOODA_ADV-2023-010080-mmc1.pdf-768-PPT1_1

Genes (20): SERPINB9, BIN2, TUBB8, HNRNPA3, PHB2, XPO1, GPX1, PPIA, TMPO, UBA1, TXNL1, HNRNPF, CTPS1, SERPINB6, BOLA2, DHX15, PSMD14, PDIA4, SRP14, CUL4B
Column: BLOODA_ADV-2023-010080-mmc1.pdf-768-PPT1_3

Genes (42): DDX39A, RPL32, TXNDC5, VARS1, PPIB, ILF2, PIK3AP1, LRRC59, RPS17, YWHAQ, TKT, HSD17B12, EIF3F, LARGE1, MCM2, KIF20B, PARK7, SLC25A10, RPL37A, SOD2, SEC24B, RPL24, CLCN3, ACAD9, HCK, DDX5, PRMT1, STOML2, WDR1, ACTG2, IARS1, CLTC, TUBB2A, HNRNPA1, ALDOC, NAPRT, RPL13A, MAP7D2, G3BP1, LTBP1, MTPN, CHCHD1
Column: BLOODA_ADV-2023-010080-mmc1.pdf-930-PPIF

Genes (39): RPL37A, PPIB, PIK3AP1, YWHAQ, NAPRT, RPL32, RPL24, ACAD9, LTBP1, HNRNPA2B1, STOML2, DDX5, SEC24B, WDR1, PRMT1, CHCHD1, HSD17B12, EIF3F, VARS1, CLTC, KIF20B, CLCN3, LRRC59, RPL13A, TXNDC5, ILF2, SLC25A10, MTPN, SOD2, PARK7, MCM2, TKT, LARGE1, HCK, RPS17, ALDOC, G3BP1, IARS1, MAP7D2
Column: BLOODA_ADV-2023-010080-mmc1.pdf-930-PPIF_1

Genes (22): PARK7, MAP7D2, LRRC59, MCM2, RPL37A, HNRNPA2B1, LTBP1, SOD2, RPL24, WDR1, RPS17, TKT, CLCN3, RPL32, YWHAQ, G3BP1, ILF2, HSD17B12, MTPN, DDX5, EIF3F, CHCHD1
Column: BLOODA_ADV-2023-010080-mmc1.pdf-930-1_06E_05

Genes (17): PFDN2, GLUD2, ADAD1, PYCR3, COPB2, IARS2, NOL6, KLC3, CHMP2A, MPO, CDKL3, MAT2A, GP1BA, CPOX, SERPINE2, LIMS1, IFT57
Column: BLOODA_ADV-2023-010080-mmc1.pdf-1077-EEF1E1

Genes (14): CHMP2A, PRODH, PYCR3, CNOT12, LIMS1, DAD1, MAP1LC3A, SRRT, PRL, GP1BA, IFT57, COPB2, PFDN2, SERPINE2
Column: BLOODA_ADV-2023-010080-mmc1.pdf-1077-EEF1E1_1

Genes (8): IARS2, NOL6, KLC3, MPO, MAT2A, CDKL3, ADAD1, CPOX
Column: BLOODA_ADV-2023-010080-mmc1.pdf-1077-1_06E_05

Paper: PMC10847748
